Gene lists read by software from the paper's tables and supplementary files (Rummagene). Names were converted to human gene symbols, whatever the organism studied; row order is not kept.

Genes (222): PANX3, STOML2, FBXO7, DPEP2, IL1RAPL2, DRAXIN, TLX2, RXRB, NUDT21, NUP210, PRPF19, KATNAL2, UNC13D, PLAG1, CARHSP1, ODAD3, KCNA1, LAMC3, KIF13B, CXCL8, IRF3, SKP1, MSH4, MRPS2, METTL3, ETS1, MBD3, HMGA2, SLC35C1, FLNB, SNF8, CLASP2, CXCL1, SEMA4C, CALN1, MAPK8IP3, VTA1, IRS1, SYK, VPS35, SPINK5, HACD1, RBM14, ACTR2, GOT1L1, CSNK1A1, PLEK, SLIRP, MVB12B, TRDN, SYTL3, SLC23A1, FURIN, STING1, IFNA4, TNFRSF13B, P2RY1, CHRNB3, OR7A17, CBR4, INSR, DCC, MYRF, SLC40A1, FOXD4L1, THRB, RAP2C, RRH, TPD52L1, STK17B, STK38, FUCA2, NHLH2, PFKFB2, WWP2, HSD11B2, XRN2, AQP4, SOCS7, IL23R, LRRC7, CPNE3, HCN1, SKA2, TRIM17, UGT8, GREM1, HMGCL, SEC24C, ABCF2, ERC1, STAM, PPP1R15A, FGFR2, KATNB1, NDST1, ABHD6, TRIB3, MUC1, UBA1, CXCR3, NR2F2, MIB2, HNF4A, OR5H6, GLRA1, STMN2, FANCG, ZMYND10, CBX8, LMBR1, SYPL2, PPIL2, KIF26A, MTX2, RGR, CX3CR1, RDH10, RPIA, ABCF1, AURKA, PPP1R3G, SOX12, POMT2, CCDC22, GLI3, PCDHGA1, FOS, CUL5, PRPF18, RNF213, ST6GALNAC4, METTL22, CAMK2D, RHOA, CNBP, PHACTR1, KAZN, LNPEP, CCN1, ACHE, CNTRL, MTRF1L, DYRK4, CLTC, ZEB2, IKBKB, ATIC, RPS6KA1, IQSEC2, TENT4A, PLA2G1B, IFT70A, SLC30A8, CTSA, NOX4, VCX, FLRT3, ARID1B, DRD2, TRH, RTN4R, DHH, DLGAP2, SCARA3, GGA1, SNRPD2, APOE, TMEM97, SLITRK6, FARP2, SLC4A2, COX6B1, JDP2, CARS2, IFNA2, AEBP1, THBS1, ERCC8, TCF3, FAS, HNRNPA0, CENPE, PSPN, C5AR2, REV3L, HDAC9, SLC24A2, RPS27A, GDI1, ZC4H2, NMUR2, P2RY12, C1QTNF12, ICAM5, NLGN3, NR1I3, DLL4, RAPGEF2, TMBIM6, RPL31, DNAH1, PPARGC1B, ITPR3, SRY, PINK1, FTL, TAOK1, CACTIN, GFI1, GHRL, PTPRE, NLGN2, TULP1, PTPRO, PAX6, VDAC2, FXR2, SPINK13, SORL1, NUDC, CNTNAP2
Column: pone.0200003.s006.txt--Unnamed_667

Genes (229): BRD4, OSR2, RAD9B, ADM, SLC8B1, DDX51, RPS28, SCN7A, IFIT1, SCG2, MMP2, NCF1, IFT20, TBXT, LTC4S, IFNA2, NAGS, NF1, ARCN1, IL2, PKD2, CD247, CRLS1, ATF4, MRGPRE, H3-3A, NCKIPSD, CNTFR, NELFE, MRTFA, TNFRSF4, CYP2A7, ING3, RGPD6, ACVR1, CCR1, TOMM70, MAP4K2, CAMK2G, STAT1, NR1H3, MED11, RRS1, LGALS3, AQP9, RPS6KA1, IDI1, TAC1, ELK3, CXCL9, STC2, CSRP1, CLDN14, HOXD13, MAP2K5, GRK1, ETV6, HNRNPD, DAPK2, DEPDC1B, PSMC3, KSR2, DPF2, NECTIN3, CPT1A, CACNA2D4, CALCR, MED13, ANKFY1, RAB11FIP1, NECAP1, SUN2, MSN, MAPK8IP3, WDPCP, ZNF205, SKAP1, SMAD3, PYY, BUB1B, FASTKD1, BCL2A1, SIRT2, MESP1, MRPL17, COMMD1, PRM1, GJA10, HCK, ADORA1, ZNF750, ABCG4, SLC9A7, TBC1D16, SYT4, PLOD1, MAPRE1, KLK6, KRT79, TAP1, LARS2, ADPRHL1, SKP2, DBNL, FBXO38, DMRT1, CHPF2, NKX6-1, ABAT, GORASP1, MAPK14, BBS10, SERPINI1, STXBP4, NDE1, HSPG2, MRPL9, NLRC3, DNAI2, PTH, BIRC2, IL12RB1, REP15, ACVR2A, CEBPA, OR51V1, CA9, CNR1, IL11, PFDN6, ZEB2, CDK1, NCALD, CLASP2, WDR12, TRIM16, COPS7B, SRGAP2C, PPCDC, CLU, PKMYT1, PLEKHG2, CDC25B, GRIN2D, LNPEP, TFAP4, BDNF, ANXA13, ADA, FAM161A, NF2, RAB14, GNG4, WNK1, TAOK3, KIN, CDC6, RPL7L1, TCF3, ESX1, GALR1, LHX3, ZDHHC16, HELB, CLCN3, VEGFA, NFKB1, IST1, NRG2, CISH, SDHAF2, INA, PER1, OPHN1, NEUROG3, PFKP, ITGA8, SLC3A2, SART3, EDARADD, EDA2R, ADRA1B, GALNS, OR5P3, TEC, CADM3, ACSL6, MS4A2, USP45, NEK3, TAOK1, UBA52, GCN1, RPS6, GLIPR2, H3-3B, TUFM, CROT, FKBP3, IFNA17, DPP3, PKNOX1, PDK2, TUBA3C, GPX5, PKD1L3, TRAPPC4, NHERF1, PEX19, CREM, MYO10, SCPEP1, UQCRFS1, KCNH1, DUSP1, PTPRM, TRPM5, ABRAXAS2, NRG3, FZD7, APOBEC3F, PRKCG, SLC35B1, ADAMTS17, WWC3, WASF2, OR1F1, SSTR1, NECTIN1
Column: pone.0200003.s006.txt--Unnamed_668

Genes (224): RAP1A, AGRN, GOLGA5, IL1B, PSME2, BCCIP, PSMD6, RELA, DOK1, PLA2G10, KCNG4, SLC5A7, LHX1, PTPRN2, MYH4, MAPK8IP2, ABCC6, TNFSF18, S100A5, WFS1, SUZ12, STAR, RAC1, SCN3B, SMPD1, TGFB3, GPT, BARHL2, PAK3, GPER1, NEK5, MEN1, GRB14, NRXN1, WFDC12, FGF1, NGEF, MBD2, SUN2, LRRC46, CPT2, GTF2F2, OR5B17, APRT, MDM2, PARP1, ABL2, VPS35, OSR2, CAV1, FASTKD4, PDE2A, COBL, ZFY, OR52K1, RAB12, VOPP1, PTGER4, SEC16B, H1-2, AUP1, TESC, RPAP2, PTTG1, SON, TET1, TTLL3, MYH10, SAR1B, NECAP1, TTC5, CALCOCO1, SSTR4, SOSTDC1, ERBB2, LDB3, GDF11, PRMT2, LPL, BAD, CACTIN, HMGA1, STX1A, SLC11A2, PPARA, BIRC5, OBSL1, GATA1, IGDCC3, ALKBH2, KCTD6, RHOA, GREM1, P2RY2, ZNF385A, DARS2, PRKACG, UBXN2B, PI3, KCTD2, KLHL34, DISC1, FOXC1, SDC1, PDX1, EPHX1, NRAS, TRAPPC9, CCM2, FHOD1, CTBP1, CSNK2B, DOLK, XCL1, OLFM1, NLGN4X, DAB2, ACTL6A, GAL3ST4, MITF, CHPF2, PKLR, EPHA5, ADGRL4, HES1, APOL4, GCNT4, CYP4F12, SOX8, CYP1B1, IGF2, RPGRIP1L, MAPRE2, BRCA1, CD40LG, IL2, SLAMF1, SLBP, RNF11, VAMP2, IKBKE, AGTRAP, ARHGAP15, TOM1L2, FOXD1, EFNA2, BRSK2, PAPSS1, CHD5, CHST6, LCN2, RANGAP1, STARD8, TRIP12, PLCB1, ACOT12, HTRA2, KCNV1, PRKAG1, PTAFR, FOXM1, HMOX2, GDNF, OR52E6, ACKR3, LOXL2, KL, AGXT, RAMP3, CPQ, CHCHD4, PDE6H, WNT3A, APBB1, CDC14A, TAP1, OPHN1, PKD2, HSPA1B, LPCAT1, GLI3, MUC6, GLI1, GPR160, MAPK11, CISD2, CYTL1, SLC27A2, CLASP2, STAT2, NFE2L1, IL7, RWDD3, SPACA3, ATRX, HTR2B, YES1, SLC25A22, TDRD1, LRGUK, S1PR2, GATA4, DOCK1, THOC1, TGFB1, HEY2, KCNJ9, LRRTM3, HNRNPM, TNF, LHFPL5, BLOC1S3, LPAR1, NR1H4, DCTPP1, MAK16, SAMHD1, PER2, CD74, EIF2AK3, ADGRG1, DNAH8, B9D1, PTBP3
Column: pone.0200003.s006.txt--Unnamed_669

Genes (226): PSMF1, KEAP1, ADRB2, ZC3H12D, CAMK4, ERAP1, FGF9, APOB, SF3B1, MAT1A, UBB, CASP5, ACYP2, FGF18, SPRR3, INHBB, SCYL1, DEFB136, PYDC1, SPHK1, EFNA5, OR1G1, MYLK3, PIK3R2, CAMK1, CCT3, SLC35C1, MTOR, FBXO36, PSMD5, CATIP, PDPK1, CACTIN, NUP50, CREM, USP39, TAS2R30, VPS45, PKD1, MRPS17, PDE5A, MED12L, USP36, EPO, OCSTAMP, MCHR2, RAB2A, EOMES, SDC4, ST6GALNAC4, PTPA, MEF2A, MSH5, UTP14A, IFIH1, SLF1, HK2, TRIP6, TIE1, KCNE1, CDIP1, NEUROG3, LBP, BAX, TCP1, STXBP2, NSRP1, S100B, COX5A, DNAJC2, TRIM45, NES, PDGFD, MYOT, EPRS1, CALR, KIF17, GAB2, EGFR, PSMB6, EXPH5, OTX2, DEDD, TLR2, TPT1, GDI2, MED12, SENP6, HEXIM1, GEMIN6, OR4F17, BTBD18, NFYA, TNFSF18, DPYSL2, LPIN2, GABRR3, CCL4L2, NCALD, RPS3, F2RL1, MLYCD, FZD5, AP1S3, GLRA1, COPS5, CITED2, TBP, IL2RB, NGF, FOXN4, NFE2L2, SCUBE3, GCSH, ZDHHC6, RPTOR, PEMT, PSEN1, ENDOG, GRIN2A, MASTL, RNASE9, GADD45B, RELA, FOXO1, OR10T2, GINS1, D2HGDH, CD93, SLC2A1, ATP6V0B, VIM, PTPRR, TRPM5, SMAD4, GHRH, DMRT3, NRG3, H2AC7, CCKBR, BDH1, RPS27A, HYCC1, TPR, EIF4G1, POLR2D, TPO, GALNS, AXIN1, DPP6, MSL2, RIPK3, NFATC2, EIF2B2, UBR2, PDCD7, RPS27L, CYSLTR2, ADGRV1, CCSAP, PSMB9, RAB29, SFRP1, ETV2, BTAF1, SOX30, TOR2A, ISL1, ZNF675, MYL3, NPFF, CAMK2D, P2RX7, CBX7, CCDC66, QKI, CYP2S1, HDAC2, EDNRB, RNF217, WT1, SETDB2, GHRL, BTN3A2, AKT2, MAP4K3, CHD6, SPATA13, VAX2, WNT3A, SHC1, NDP, TRIM25, PYCR1, NR1H4, TMEM37, PHLPP2, SLC34A3, MMP24, GIMAP1, HNRNPU, KAT2B, SPTBN1, RHBDF1, HAUS4, GRXCR1, LRP2, RGS12, TPRG1L, PIK3CG, IFT122, TRPM8, OR2F2, CHAF1A, FYN, HGF, TIMM22, ZNF830, GUK1, TEK, PSMB7, MLXIPL, GNAS, OLFM2, COX4I1, TNR
Column: pone.0200003.s006.txt--Unnamed_670

Genes (224): SNX13, USP42, REPS2, PTPN11, CATSPER4, SUSD4, FXN, ABO, USP17L3, SYT9, AP3M1, BARX2, HADHA, PRKD1, RRAS2, SLC2A5, PYCARD, SOCS6, ADGRB3, SOX13, MCL1, TGFBR1, ESRP1, RPS24, ABCC1, MAP3K14, CDC5L, STOM, NSG1, FEZF1, SCYL2, MSH6, MRPL16, HS6ST1, EIF5A2, TNFRSF1A, STAP1, SHANK3, CHCHD3, CD59, POU3F2, HES7, ACTN4, ASPA, ATP6V1G1, CTNNA1, RB1CC1, DUSP21, SOX17, LARP1, YWHAE, KLHL3, CAST, GLI2, PSMD8, GGT6, CD28, ACAD8, CHRNA3, SENP2, NEUROD2, APOA2, HAO2, MOAP1, POMC, TRAM2, WNT4, PDE2A, GSDME, BMP4, NTRK3, SRR, ATAD1, CTBP1, SGK1, KLF10, RPL10A, ABHD4, HTR3C, COL5A3, CCDC39, TIMELESS, TRPC7, TRIM71, POLR2K, PRKN, SLMAP, MIS18A, CHMP1A, USP6NL, ORC2, PSMA6, FKBP1A, SQSTM1, VPS13C, RPL10L, EIF3B, MMP2, ANG, PAPOLG, CCR2, KDM2A, STX2, TCEAL1, SEMA4D, PVR, AMER2, KLF3, EPHA5, DYNLT1, SALL3, APOE, SEC16A, AHI1, NECTIN2, POFUT4, RNF168, H4C6, NDC1, LIMK1, DLG4, OR10G6, IMPACT, OR51A4, ANGPTL3, NUP214, INPP5K, MAN2A1, CD8B, CCL16, TNFSF14, LIN7C, USP8, PSMC5, NKX6-2, MINK1, ATOH1, TLR8, NR1I3, CHI3L1, MCU, SOX18, HP1BP3, FTMT, TSPO, GUCY2D, DNAJC1, GSDMD, CHERP, RNF10, AKT1, CYB5R5, OR6T1, PJA2, SHROOM4, MAP3K3, RAB28, PGK2, UBE2D1, YAP1, CCL23, KCNMA1, INPP5F, MAPKAPK2, CCK, DDIT4, SLC35B1, RBBP6, JAG1, PKD2, AMTN, ADCY8, IL33R, SLC46A2, ARHGEF7, IL10, GPR32, PGAM1, MTHFR, CIDEC, ABL1, HAVCR2, CDS1, PDPN, OCRL, UBTFL1, BFSP2, ATP5MC3, SPTBN2, POLA1, PTPRQ, PTPN1, PRKCD, SLF2, NCOR2, BIRC5, PCBD2, ARID3C, KIFAP3, SWAP70, MAN2B2, TFAP4, IRX3, NCKAP1, BCL11A, CYBB, TRAF1, HMGB1, TNP1, LRRK2, FANCL, UCN, SFTPD, IKBKE, WNT16, LHX2, ACOT11, HIPK1, RAB24, WNT10B, SLC30A1, NR1H2, TTC17, ADNP
Column: pone.0200003.s006.txt--Unnamed_671

Genes (227): SVIP, GFUS, DMRT1, TWIST1, AP1G1, MYO7A, TULP3, PSME3, PGAM5, MAGEA2B, PPIF, CDC20, ADAMTS2, PEA15, LTB4R, NDUFS1, AXIN1, ARG1, GLRA1, AQP3, EVI5L, FNTA, MAGI1, MMGT1, MTMR4, GHDC, CAMK2D, PRKCZ, OR5D16, PODXL2, DPP4, KCNA1, MATN2, KCNJ3, JAG2, HDHD2, ACTR1B, CTTN, SELE, LAMP1, IRS1, TNFSF10, EMD, NQO1, RPL38, PSME4, IL1A, SEMA4D, PRMT2, KCND2, PTAFR, EVL, SALL2, PDE8B, MIOS, DHX35, PFKFB1, SMURF1, JAG1, EIF1AX, GPC2, ITSN1, DST, DKK3, VMA21, TTPA, RNF41, CRBN, ADD2, SLC1A6, VPS54, RALBP1, PAK1, CRYBA4, KLF10, AKIRIN2, POLG2, PTK2B, KCNH8, CTF1, SPCS1, CHRNA7, ANGPTL4, SEMA4C, EDN1, MELTF, SERPINF2, XBP1, UPF1, MAX, EBPL, CD1B, HIVEP1, AFAP1L2, MAPKAP1, DCK, ERBB2, DDX4, NR2E3, TRIL, SRP72, FGF13, FOSL1, MAP3K12, ABL1, CCAR1, UBE2B, CCND1, CCL11, CTU2, GATA1, LYG1, OR10W1, AURKC, PIH1D1, MYO1E, SCN10A, HRH4, HYOU1, ST6GALNAC6, CYLD, OPRM1, BTK, RNH1, HOMER2, MASTL, CDKN1B, CLDN17, POLR2J, SERPINF1, INTS12, CCR2, PTCH1, DMRTC1B, NAA35, THBS1, NUP42, OSM, IFNB1, ATP2C1, BAG3, PLPPR1, RPS3, PCSK1N, RPL37A, OR10X1, TRAPPC3L, SLC7A2, SLC29A1, TADA3, SMAD9, ZER1, SNX6, CCL8, DMRT2, DERL1, TAF15, SMPD1, LGR4, IFT25, MCIDAS, CNTN4, KRTAP8-1, IL6ST, RAD51C, HOXA2, NEFL, ATP6AP1, ENDOU, SIX1, MMUT, GALNT3, ZNF638, ASPNAT, RAD17, PHF23, AP2B1, RNF217, GNAT1, PTGIR, CNEP1R1, MUC1, MIEF1, GAS1, GIPC1, MMP27, TWSG1, DNAAF6, NOTCH4, PPFIA4, ZMAT1, LRRN2, ASIC2, HDAC2, RNF31, P2RY11, SCN3A, PPP1R9A, RARG, CAMK1D, TMEM38B, RAC1, PHEX, ASS1, KLHL20, TBCK, NOTCH3, GAD2, HOXD9, RACGAP1, HTR2B, RIOX2, GPC6, MLN, RAB20, COA6, CABIN1, AGO3, TNIP2, DKK1, SIRT2, UBE2D3, CNOT8, NGFR, IFT57, GNA12, RACK1
Column: pone.0200003.s006.txt--Unnamed_672

Genes (221): TM6SF2, MLN, MAGI2, HSP90AB1, PACSIN1, STRN4, CTDSPL, BACH1, FGF19, PTPRO, PODN, DUSP21, NKX2-1, NDRG4, GATB, CTNNA2, SLC41A3, CTCF, ATF5, DNAH9, PTPN11, SSTR3, UGP2, SPPL3, KCNK3, COL5A1, CTNNB1, PPP1R3B, PTPRK, FOXJ2, IL17RC, SNCAIP, PMPCB, GNMT, KCND2, AVPR1A, C2CD2L, GMNN, POU4F2, OAT, RPS11, PTCH1, SECISBP2, DTX1, OPRK1, NFKB1, UBE2L3, VEGFA, PRKRA, EFNA2, IL25, GPAM, SELENOM, RPL5, ERCC3, UGT1A4, SOS1, HDAC2, TRIM28, CD59, PRKCH, IFI27, CYP2E1, FASTKD5, SPEF2, CLCN5, POLB, DKK1, CXXC4, CHEK1, TTF2, VPS25, TAC1, BTRC, LRP4, CD209, IFNB1, KERA, OR2C3, CCNE1, PDGFRB, MAPK1, SCYL3, CD63, CAMK1G, DUSP22, RBMX2, OPA1, HSPA2, SLC36A2, RCAN2, PRDM1, CALCRL, PSMA2, SEC22A, ADAM10, PHOSPHO2-KLHL23, RAB25, ADNP, CHMP4A, EXOSC2, ZNF366, FABP9, JAGN1, TMEM126A, CCN2, TYRP1, CREG1, SMG6, MYOM3, PRDM15, POM121C, CLRN1, CDK5, SEMA4A, SLC25A12, MGST1, RHEB, CRY1, ID1, SLC17A1, CPLX2, OR10Z1, IRGM, PDE4D, C2CD5, CYP46A1, FKBP9, GJD2, SCX, TIAM1, BCKDHB, CELF4, DAB1, NR1D1, THBD, PPFIA1, PLXNB3, GIPC1, BMP4, OPTN, IL6, TOMM34, NUP214, NUPR1, COL3A1, AARS1, RNF180, HM13, TUBB4B, CCL1, SLC25A29, PLAUR, PLAGL1, OTUD6A, XPR1, JPH1, PSMC2, ITIH6, PPP1R37, LMNA, DPYSL2, VARS1, SAV1, LCMT2, MRM3, FETUB, P2RX7, BAP1, MID1, FNTA, PIK3R1, CXCR4, ENPP4, H2AC7, WDR5, WNT3A, TCTN2, OR2W1, SET, PDE6B, SRPK1, DNAJB6, CTH, RPL28, PPP2R1A, ADORA2B, CELSR2, GUCA1B, CAMK1D, ARAP1, FBXW5, PDK3, B3GNT3, SPINK13, XAB2, ELK4, LILRB1, OR7G3, MSH3, TLN1, PLPPR4, FN1, CHRNA4, CAPN5, PPP3CA, GNAS, DPCD, KCNV2, IFNG, NFX1, TIPARP, SDC2, CIP2A, OR10A4, EMX1, AVPR1B, NDUFC1, NSMCE1, RXRG, HMGB1
Column: pone.0200003.s006.txt--Unnamed_673

Genes (223): BRCA1, CCT6B, PREX1, CCL5, ATF6, HAGH, FGF14, COPA, CXCR2, EEPD1, PROCR, ARHGEF2, SWAP70, NR2E1, RP2, FIGN, PRKD2, SLC11A2, PTGDR, TAB2, GUSB, FLRT1, GATA3, RORB, KCNK1, H1-5, FANCI, BMP10, FOXP3, TRIM6, COPB2, RHOJ, OBSL1, SSX2IP, NR2C2, PCP4, SRSF6, CHD1L, SACK1D, ZDHHC9, PPIH, PDLIM7, PLXNC1, CREBBP, SOS2, RAB1A, RFTN2, NRG1, SIX3, OR11L1, L1CAM, TIMM21, MAGEL2, AJUBA, ISG20, GBP1, B4GALT1, IL6, NPTN, HIF3A, PSTK, MBIP, RAB8B, AKIRIN2, BMP2, SIPA1L1, BMPR2, LHX3, NUMBL, UTP6, BAD, RBM38, DROSHA, CHST4, TMEM86B, WFS1, OR6N1, PLCG1, GDNF, STYXL1, FXR1, TAF7, CHRD, KAT2A, EVPL, SIN3B, TLR2, RIC8A, PKM, ASCL1, ESR1, RFNG, SCX, ZC3H7B, HAND2, ITGA2, HDAC9, SLCO1B3, LPIN2, LHX1, LRRC8A, TUBGCP4, SEMG2, ESR2, PDE4C, RPS27A, PTK6, ETNK1, FABP1, CLCN1, PPIB, RNF222, CREB3, TACR1, UBE2U, CLEC4A, PIGW, EHD1, ZP3, AGMO, ABL1, TEN1, DEPDC7, WDR72, THY1, FLNA, PLD6, NEK8, MARK2, LAT, GABBR1, IL10, ZNF675, CHRNB2, STAT5A, ARRDC3, CASP4, RBIS, ATG5, PARP9, NHLRC1, CASP3, PDIK1L, AKT1, F8, UBQLN2, ITGA4, RPL27A, AP3S2, ZAN, PPP1CA, DPF3, ANO8, CYP11B1, NPNT, GSK3A, PABPC1L, ATR, ZFPM1, HOMER2, GEM, CEBPB, SAA1, GRIN1, BHLHE41, CXCR3, NEUROD1, GHRHR, RNF40, XBP1, WNT7B, NCOA1, RRAGA, HS6ST2, HADHA, SPATA13, ARAP1, GPR39, FASTKD4, SLCO1C1, DPAGT1, CFAP263, LTA, IL5, UBXN4, CRK, TMEM9, RPS27L, NAA30, TCF7L2, AACS, TFR2, UBE2I, VGF, NEGR1, INTS3, UBE2C, RPL18A, HLCS, PRRX1, CFAP54, CD7, APOOL, BCCIP, MCCC1, FOXH1, PDE3B, ATP13A2, CACNB2, INSR, MMP13, SH3RF2, IGFBP5, SOX8, CLIP3, PPARGC1A, DPEP1, MMGT1, COMMD1, NFATC2, SRSF1, BTBD9, CCR2
Column: pone.0200003.s006.txt--Unnamed_674

Genes (221): NELL2, DLG3, COX14, SIX2, FMR1, SLC9A4, AGR2, BRK1, SPAG16, PUDP, PCF11, DLL1, SPIRE1, GSTK1, CUL4A, LDB3, ADA, SMARCAD1, STN1, ITPR1, CDKN2A, GLP2R, NTRK3, HTRA2, DAAM1, OR1B1, KIF7, UBE2Z, C8G, SOCS1, NDUFA8, CATSPER4, FAF2, HIPK4, DISC1, USP31, SYT2, BRSK1, DES, HLA-DRB3, ANO1, FZD5, ANG, DZIP1, PDE2A, CASQ2, OSBP2, EGR2, CISD2, DNAJB4, AP3B1, CHEK2, TRIO, CHPF, MZF1, PIGN, ELMO1, PSMA2, KIF18A, SARM1, ALDOC, ENPP1, N4BP2, CNOT12, FFAR3, CENPN, ADGRB3, WNK1, SPRY2, TDRD12, THBS4, CCNY, KCNJ8, PHF23, SEMA3B, SORBS3, NOXO1, CRCP, NDUFS8, HESX1, ASXL1, TBC1D4, SCN5A, RFK, YWHAQ, ATM, FLRT1, PTGER1, RHEB, DYNC1I2, FBXL12, PTCH1, AIM2, GFRA1, ARL8A, RPS27A, FAM162A, HERC2, PLA2G1B, AKT1, EDA, ST3GAL1, WDPCP, GFI1, DBNL, PINK1, KIF3B, ARID4A, PSMD10, SESN2, PHYKPL, HSPA5, CDC42BPB, NR6A1, DDX3X, NLGN3, PPP1CC, POLA2, RB1, MYB, IRAG2, DNAH9, IMPA2, GOSR2, MAP3K13, GRIK2, SEMA4B, UNC13A, SLC5A5, HMGA1, TRIM8, AVPR1A, ABCF2, PSMD3, APOE, RAB21, PDX1, SMAD5, SLC25A30, ACOT11, IL27, EIF5, HMGB1, MARK1, HDAC7, LAMP1, RHOG, TACR3, MYOC, TGFBRAP1, POTEE, HEY1, RPA1, ANO2, POP4, RARA, IL12A, FAS, GPR176, FOXP3, SNIP1, NEUROD1, HMGN2, PTPN6, OR11G2, SST, PAFAH1B2, CAMK2G, COL6A1, SLC34A3, AIF1, EMD, ADORA1, COL3A1, GLT8D2, PSMD6, CNOT2, CENPU, SALL1, RNPEPL1, RAD23B, LGALS3, ARAF, HSPA2, TGFB1, PCYOX1, G6PD, PLEKHG4B, PLBD2, RET, GABRR2, S100B, ECPAS, PRAMEF6, PDPN, DDX6, USP45, ITPR2, EN1, ASH2L, HTT, RAD51B, LST1, PIK3CA, CLEC4D, HRG, TAS2R60, PDE4D, SIDT2, KCNA2, MYH10, HPX, CASP1, NUDT16, MMS22L, STX6, CAMK2D, TERT, PTPRU, SERPINE2, SLC27A2
Column: pone.0200003.s006.txt--Unnamed_675

Genes (225): CSF3R, ENDOG, RERE, DSP, SCG2, CAV2, HTRA1, GPN2, TNIK, LRP8, EBNA1BP2, PPFIA3, CHID1, WDR33, MRPL15, C1QB, NRG1, BRIP1, NKX3-1, NMT1, ACSL5, TIMM23, PRKRA, SLC20A2, SHC3, GDPD5, NKX2-8, EDN1, NADK2, TGFBR1, GLMN, SLC30A3, AKT2, RPL28, DHODH, SCRIB, RRAGA, CLCF1, ATP6V1B1, FGF14, FLOT1, ABCB6, BANF1, ADRA1D, CHRM1, POLR1G, ANGPT2, AACS, KAT6A, C2CD4C, CDC14A, HSPA2, PTGER2, SERPINF2, CDC73, F2, SEMA4F, RAB1B, PCP4, LRRK2, MYADM, OGDH, MOB2, OR13J1, RAB41, LIN28B, GRIN2B, AANAT, SRC, IHH, CLU, ZNF821, FBXO32, WDR1, CHRNB1, YWHAE, OGG1, ENO1, EDNRB, GPS2, FAS, NR1D1, SP100, SDCBP, TBX2, SEMG2, NEUROD2, LIMK1, AMFR, KMT2A, GEMIN5, ATP2A3, H3C7, HGF, OPRK1, UGT2B28, CDKN1A, GJC3, OR52W1, RARB, ADGRB2, GABARAP, RNF5, FLG2, SSTR1, SLC25A46, TEX12, NEU2, MADCAM1, SNN, ALDH1A2, APIP, C5, IFNA21, PGA3, TXK, ANKRD54, CXCL8, CHAT, NCOA3, NEDD4, SLC22A17, ACSM2B, USP25, ACHE, LRRC41, CYP4F8, FUS, TRIM67, MSH2, PCTP, RAB12, KCNE2, SLC25A41, TSG101, ZSCAN10, MAP1LC3B, CP, SPTAN1, RXRA, DENND5A, CCL20, RHOA, DUSP1, HAX1, IFNA2, PRKACA, CD3G, COL7A1, IL12B, NUDT19, VAPA, PHLDA1, IMMT, DNAAF19, IFNL1, FOLR1, PIKFYVE, PLG, OR2J1, ATF1, TYR, MBD5, FSCN2, PDE3A, RASGRP2, SEMA3D, RCSD1, WNT8B, ADRA2A, LEO1, SETMAR, VPS4A, MRPL32, CAMKV, ASZ1, KPNA1, GRID2, CATSPERG, PARK7, IGL, HSPD1, IFNE, RAMP1, MPND, AAK1, RAB11FIP3, CD151, RAB3B, HADHA, NUDT10, TAB2, MRPL20, TIGIT, NPFFR2, IGBP1, AQP3, AFTPH, PLSCR1, A2M, GSK3A, CRAT, AKAP7, KSR1, AURKA, TRIB3, FLT1, CDY2A, ATP5MGL, ASH1L, TENM4, PLD3, CNPY3, PSTPIP1, PLXNB3, NFATC4, EGR1, NR2F2, CCL2, PITRM1, SPANXB1, ELMOD2, CNGB1, SIRT1, KIF5A
Column: pone.0200003.s006.txt--Unnamed_676

Genes (220): FXYD2, GAS2L2, TNFRSF1A, ETV4, PSMF1, RHBDD1, SPTBN4, PRKACB, TGFBR1, USP17L2, MT1H, GMEB1, NEK3, CERK, OR4F3, SNX25, PALB2, APOC1, PRR9, BAX, CYFIP2, POLR3C, ZHX2, WDR62, ASCL5, APOBEC3G, ZNF268, PTPRD, ZFP36L2, CDK5, BMP2, RPAP2, SLC13A1, GNAI1, RAP1GAP, RTP1, NEDD4, FZD3, DUSP6, CCT5, CHD8, PCM1, IGF2, MUC2, MRPS18C, ADNP, P2RX2, MYO9B, NDST1, FKBP1A, GPI, CUL3, PPP5C, TBC1D14, SRD5A3, PIAS1, CLCN6, GATA3, PAQR9, EIF2AK2, LAG3, FBXL6, OR2AT4, VPS35, GNE, RNF19B, RAP1GAP2, ALDH1A1, AXL, CYP27A1, SKP2, M1AP, ITM2B, SRD5A2, CCL8, RAE1, RTN4, SMARCB1, NANOS2, PTGER3, SPATA22, MFN2, IDH1, DNAJC10, TRIM21, RAB27A, H2AP, PCLO, DSG2, ABCD4, RPS27A, ARHGAP35, ZZZ3, GUCY1A1, RBM11, RORB, IFNAR1, PHOX2B, PRPF38B, GABRA4, PAK3, PSMA4, MSX1, FABP7, MKKS, PCBP2, ARHGEF7, CD163L1, AVPR1B, TCF23, STK10, DTWD2, REEP3, UNC119, PAH, NOTCH1, TCIRG1, OAS3, DNAJB6, KCNK16, IFNA13, ITSN2, HRH4, NUP62, YEATS2, UBE2L3, MAPT, DHX34, KPNA1, MMP1, NUDT3, PTK2B, PF4, KISS1R, TEK, MEIS1, EDN2, VPS41, LRRTM1, EP300, STAT4, PSMC6, SLC7A6, HMGB1, TMC1, PCGF2, DHX8, ZFP90, LUC7L, APLP2, PSMB10, CTDP1, CRIPT, EDN1, SEMA3C, NTRK3, PDLIM5, CELSR3, CHRNA4, HLA-DRA, CST3, LUM, NPM3, LHFPL5, CCNB2, PIAS3, CSF2, NOX4, OR5AC2, MRPL52, PDLIM3, PTGR1, DEDD2, KCNJ12, ELL, THBS1, BCL11B, MYBBP1A, ATAT1, NOC2L, CCDC22, ERCC3, ZNF174, TP63, CYSLTR2, CSNK1D, CX3CR1, EDA2R, TIMM13, FAH, CA7, SERPINE1, RIGI, EPO, SEMA3B, RCVRN, SRSF3, SEMA5B, SCX, SUZ12, RAB38, KRT17, MTAP, SSTR2, SELP, MRPL9, CBLB, CCR3, INPP5B, SORBS3, PLA2G12A, KLF12, FER, NRP2, EMX1, EGR2, SLC16A1, POLR2E, GAB1, VCP
Column: pone.0200003.s006.txt--Unnamed_677

Genes (220): BET1, PTPN7, SEC24B, SUN3, TAB2, NOX1, TUBGCP6, APBB1, MAPK1, PON2, ACACB, LHX1, RPS6KA6, CETN2, KRT1, ERI1, FOXF1, PTGER4, XCL1, CROT, MAPK7, TSC2, ADH1B, PITX1, DTL, LMAN1, FOLR2, SPATA31D1, BDKRB1, IL3, GATA2, SENP1, SMAD4, LRRN1, ACVR2A, CD34, FAS, SYK, TEFM, GCNT2, BBS12, SRPK1, CAMK1, PSME1, PSMA8, CBLN1, C1QTNF1, SLC39A1, CALM2, DPH7, SLC35B3, PRKAR1A, TRAF5, MYOM1, SYCP1, WASF3, NR2C2, ZAP70, MAPK3, SGK2, CAD, TMED7, EFNA1, NOP56, SLC27A1, TFAP2B, NTRK2, RRP7A, KCNJ16, ZFP36L2, RACK1, FUBP1, TNFSF8, SLC37A1, SLC66A1, HINFP, CEPT1, SLC19A1, SKAP1, VAV1, CCL25, NIPSNAP1, ADGRV1, ADAMTS6, ANAPC15, ENTPD3, IRF1, GDF11, HLTF, NR2E1, GNAI3, SSTR3, AP3M1, PDGFA, PACSIN1, ARFIP1, CHUK, NMI, ADIPOQ, SLC30A3, DNM2, BRK1, H3C2, MMP13, KIT, PDCD4, SVIP, CHCHD10, POU5F1, VBP1, SGSM2, PRKCQ, GH1, FAP, GHR, ATXN1L, APC, IL20, LHX8, MED7, PLK5, MIA3, UXT, DLG1, CSF3, MYH7B, AP2S1, HAO1, ACBD5, RAB38, UBN1, PRKAG2, KLHL20, IL2, ITGA2, SOS1, GPR135, SIRT1, CDH1, G6PC2, CTNNB1, DRAM1, LEP, BGLAP, SSTR2, NPSR1, NEIL2, CNOT6, EVL, RAPGEF2, RAB7B, PAK1, RTN4, AFDN, CUL9, C3AR1, WAC, USP33, NOL3, SOD1, SCGB2A1, C4BPA, PHB2, CRB3, PRMT5, KL, GNAQ, NUP62, PIK3CD, TRPC6, ADCYAP1, PRKD1, WNT3A, APOL2, DKK1, RPA1, CAV1, FLNA, UBXN4, HDAC5, ARID3A, SNX14, WNT1, PPP2R2C, CCL2, CHI3L1, LEF1, PDCD6IP, ISL1, MBD1, MPDZ, HLA-DRB3, RUNX3, ARHGAP25, MTDH, SOCS3, OR4F16, RPL36A, METTL14, CFLAR, MICALL2, HPS4, CST8, NECTIN2, APP, TXNDC2, CPLX2, ZNF570, PKD2, GPR155, HBA1, BMP10, PSMA4, PPP2CA, TRAF4, LAMTOR4, SHARPIN, ANGPTL3, HMGCL, RASA1
Column: pone.0200003.s006.txt--Unnamed_678

Genes (217): GOSR1, CHORDC1, ARV1, RBM5, UBB, KRTAP19-7, SUMO2, UBE2B, POU4F3, NDUFB3, RARA, STK39, HSD11B2, ARPC1A, NSMCE1, PCGF2, GSTT1, HSF5, P2RY10, NAP1L4, BRK1, SLC38A6, ALOX12, ERN2, LEF1, NEURL1, ADAM11, GPR158, IL17RE, WIPF2, APOA1, TRPM4, ZNF331, PPARD, FOSL1, ECE1, SPINT2, OGN, SNCA, ALOX12B, SET, KPNA1, PCYOX1, WNT2, IFT140, UBASH3A, PODNL1, CCL7, ABCF2, ADCY9, SP100, TGFB3, INPP5F, EYA3, SELP, CCK, SIVA1, BCAR1, LPIN1, KCNQ1, CAV3, ZCCHC8, HRAS, WDR48, RFC5, SLC67A1, ATP6V0D1, NKX6-2, SBF1, DNMT3A, GPRC5B, ALS2, P2RY4, KRAS, CDC34, SH3BP4, KDM3A, ILK, SLC35A2, HLA-E, GLMN, JPH1, ARG1, DZIP1L, PLAAT1, ADAMTS9, CAV1, MTBP, MYBPC3, PRF1, KREMEN2, PLPPR5, MAP3K13, CPLX2, SOX4, RRP1B, GNA11, ZMYND19, TYMS, KCNG3, TBCCD1, RAB17, MAN2B2, CD53, CCN6, CELSR2, YBX2, RNF8, SLC23A2, ZZEF1, HPS6, RSU1, TFRC, OR2L13, PKN3, CSNK1G1, MRPL3, ADCY5, TP53I3, GABRR1, FGF7, TBC1D10A, RB1CC1, MRPL35, DVL1, ERGIC2, HES5, SRY, FGF23, ITPR2, RAB12, ITGAL, KIFC1, TNFSF9, PSMA5, NKX2-5, C1QL2, ACADL, KIF17, CPNE6, LRRC4B, DGKH, FBP1, NEUROD4, CLDN4, PTGFR, ATP1B3, MAP2K1, RPS8, ZC3H12A, SDCBP, CD244, CNST, PLRG1, WDR59, PSME1, TBCK, TNF, TFE3, LINGO1, BMPR2, ECSIT, CSNK1A1, ADCYAP1R1, MAP3K10, GNGT1, EMP2, SETD2, HASPIN, RELN, CHM, SSTR4, DLX4, DRD4, UBAP1, B3GAT2, SMAD2, PER2, CD36, DAO, SEC22B, CUL4A, PARP1, KMT5C, DEFB126, RAB40C, DMTN, TLR4, TEX14, DNAJA1, ANAPC5, IL1B, USP2, PPP1CC, RNF187, CCDC85C, WNT5A, NDUFS4, GLIPR1L1, DLG1, MOCS3, OR1A2, CPS1, CLDN16, GSS, FLOT1, FABP9, ARSA, TNKS2, DPH6, CSF3, AREG, SCD, TFEB, SLC25A19, ELF3, C1GALT1C1
Column: pone.0200003.s006.txt--Unnamed_679

Genes (220): BLVRA, OPRD1, E2F1, NR5A1, PHLDA2, SLC22A16, SEMA3D, JUNB, PSMB6, PRP4K, TAB3, MT3, EIF5A2, AMER1, LOC102724197, SYNE2, BORA, CYBA, GPR161, CTBP1, ANAPC2, CEBPA, FGFR4, CRY2, INHA, SNX33, PLPP3, SOX10, RIPK2, DNAJA3, PCSK2, PSMB3, RASL11A, ATXN7, ENG, NDUFB1, PRICKLE1, CCN4, P2RY11, TREX2, CCNE1, EML2, RYK, EPHB1, CCND1, MTOR, BDH2, SRSF9, TSPAN4, MALT1, CHCHD2, ALDH1A3, EPHA10, IMPG1, GFPT1, SRCAP, PCDHB4, DCAF11, WDR1, CHML, NCK1, TEX261, AHI1, MYL11, PKMYT1, HTR5A, GCGR, OAZ2, UGT1A5, WIPF1, COQ2, LACRT, SOX4, CD2BP2, IL13RA2, RHOJ, BAG5, RPL13A, CILP2, ZNF322, PSMC3, SIRT7, TRIM40, SSTR5, COMMD9, NCKAP1L, IL33, SKI, CALY, FABP4, RBM20, AQP7, MAP3K3, OGN, AVPI1, MPO, DUSP3, KRTAP9-2, HHEX, ZNF830, NKX2-2, MINK1, RPL24, KMO, KAT6A, ERF, TGFBR2, NR1D2, NAPA, SPTBN1, IDH3G, TCF20, NR2F6, GUCY2D, RAPGEF6, FBXL22, CBLN1, FLT4, CD40LG, NR4A3, RGS20, PIP, PRKN, DAZL, OR56A5, ACAA2, STAG1, PIK3R1, PRIM2, SFN, H4C5, CREB1, TRPV3, AHNAK, TBC1D10B, ARRB2, RAB6A, CYP26C1, ISL2, MAPT, SETSIP, UCN, CEACAM1, RRAS, TPR, SLC38A1, PSEN1, FRYL, SRA1, NLRP1, SIX1, S100A1, SLC18A2, LAS1L, CELF4, VSX2, IKBKE, UQCRB, GLE1, ZEB2, AURKA, GRIN1, POLR2L, SERPINB6, PKN1, ZBTB46, NRG3, GOLPH3, TTLL5, DUSP22, PTGIR, JAML, DDX60, IQGAP1, SRY, MAP3K14, VASN, TLR9, RTP5, STRA6, MTHFD1, C1QTNF3, F2RL2, IDO1, KIF20B, FGF2, CD40, PGLYRP3, SH2D3A, SLC18A1, EIF3D, MAPK14, LAMP1, IL1B, ZW10, P4HB, AKNA, CROT, HEBP2, VAMP2, SART3, RPS27L, ST8SIA3, MAP1B, SNCAIP, GAB2, SF3B4, ETV5, PLA2G15, NODAL, PEX3, SPTBN2, SRC, COX5B, CERT1, TBC1D9B, MAL, NEFH, TNS3, EVX1
Column: pone.0200003.s006.txt--Unnamed_680

Genes (221): CDH3, CCR9, SP100, APLN, CHUK, KCNK18, KDR, TAS2R3, POU4F1, DAXX, PML, NEK7, CXCL9, XBP1, PPARG, NNT, MRPL41, TRIM25, GNB1, SPIC, BRCA1, SERPINB12, TAOK2, SEMA4C, KDM5B, MYO5B, MRPS9, AGTR1, AKT1, ERBB4, E2F1, FKBP15, LEP, NEDD4, FGF8, MSX1, MAST4, TNFRSF1B, CPEB1, ALMS1, ARL13B, TGFBR1, GAREM1, DENND5A, FOLH1, PSEN1, PTPN11, MTM1, KDM4D, NOL8, DLL1, NCOR1, NPR3, TBC1D9, SLC25A38, ESCO2, SEMA6A, DRC1, ISG20, ABHD3, H1-6, CALM2, PALB2, SCAMP5, PTPA, UCHL3, SMPD1, HAUS7, ARFGAP2, LIMK1, PCID2, PITPNC1, DNMT3A, OPN1SW, ALOX15B, BRS3, STAB2, SNX4, SRR, RNF217, HDAC6, RPL27A, NT5DC3, ROBO1, ABHD4, VAMP3, EVX1, BECN1, SOHLH1, UBAP2L, BBS2, ACADM, SMURF2, FDXR, SLC4A9, COX6B2, DLG3, PTH, SPRY1, UBB, ASPA, GLMP, DVL3, USP32, CPD, RAD17, SEC11C, S100A12, GFOD1, TAS2R4, SLN, LHX8, EMX1, MB, POLR2G, ANXA8, CCNF, SRF, ABCB10, CSNK1E, FRS2, ADCY4, IL23R, CYP2A6, LRRK1, PARN, TP53INP1, SLC7A14, GSN, ATP4A, SYT5, SEC14L3, SGK1, ADRB2, DPYSL2, OR51L1, FAM20A, C20orf173, TOB1, TOMM20, C4BPB, PIWIL4, RAP1A, GATA1, DMD, PSMD10, LLGL2, LRRTM1, PANK2, IRS4, PROP1, EIF2B3, NTF3, RASA1, FPR3, NSMCE3, GINS1, CYP7B1, HOXD1, USP51, UQCRFS1, SRC, PIKFYVE, BAD, ADRA2B, STK26, ACACB, SHARPIN, TSKU, RPL6, ICAM2, COL24A1, GJA1, SYTL4, SREBF1, LRG1, H2BC1, FKBP3, SOX11, GNA11, HMGCS1, PAWR, MAST2, PI3, GDF3, FABP6, DENND3, NFKBIA, HIPK3, CPB2, PRKN, YWHAZ, TRMT6, TRIOBP, IKZF1, ARSB, RCC1, SUN3, RAB1A, HGS, OR2G3, SMAGP, KPNA3, PRAMEF15, EFNB2, PHIP, DNAJA3, ADGRA2, PSMA7, KL, SURF4, NPY, CELA3B, ADGRB1, ARPC2, TBX18, UFL1, PAQR8, COIL, CC2D1B, DAG1
Column: pone.0200003.s006.txt--Unnamed_681

Genes (222): RAB17, SLC26A7, TGFB1, SART1, TMC1, PCNA, GPR142, EFR3B, PRAMEF6, RFX1, PTGS2, PURB, ORC1, FOXN1, NRDC, DUSP16, NUAK2, MAP3K2, ATP6V1G3, FGF2, HEY2, ANO6, TBC1D15, DUSP21, SYT15, SIX5, USP33, CYGB, NOD1, CALM3, COX17, EIF4A3, KRT19, SLAMF1, SLITRK5, SNX10, HNF4A, IL4, SPAST, USH1C, ZNF146, TRIM21, CHMP4A, FYN, NPY5R, NOS2, MRPS10, UBA6, TGFB3, KRT6B, GET3, NANOS2, CNEP1R1, VPS11, FIS1, XPO5, GSK3B, SLC5A5, ALOX5AP, NCR2, ATP9A, PROS1, MBIP, DNAH2, NRCAM, SLC9A8, FNBP1L, PDCD10, EDN1, ROCK2, CCDC88A, RBM11, CUL3, TRIM8, NSD1, CYFIP1, DVL3, KRT18, HERC5, GSTM2, USP9Y, FGF3, OR56B2, SIAH2, COX8A, MTERF2, IFT122, NBPF3, AGO2, ATP6V0D2, FFAR1, EPHB6, STAB1, SLC25A13, MED16, PSMA1, DLG5, CYP11B2, ADRA2A, GIGYF2, PTHLH, VCP, IL18R1, IGL, SSH1, SEH1L, JAK2, RAD9A, VAMP2, TXNIP, ATP6V1E1, MAPK3, TMC8, HAND1, FGR, DLG1, FGFR1, CSNK1D, PRAMEF11, YIPF7, UBXN8, LZTS2, ILF2, ACADL, TBX6, ULK4, CDKN1C, DLX5, UNC5A, PRKAR1A, JAKMIP2, GLRA3, CNGA2, RAB3C, ADCY3, ABI3, TAOK3, ARL13B, CCR6, LUM, MSRB2, NCKAP1L, SSR1, MAK, NTN1, S100A10, NINJ2, SYK, ABI1, INSL4, CAPN5, YAP1, RNF185, USP22, PRKACG, RPL28, C2CD3, CYP7B1, BANF1, SLC9A3, H1-5, EPS8L1, OR6C4, CFI, NEK3, GRID2, IRF3, ARRB2, CD36, XCL2, SLC9A1, OR13C5, GABRA5, S100A4, OR51F2, NUDT5, VPS8, ESRRG, RFX5, MOGAT3, SDF2, ALG9, ALDH3B2, COMT, MT3, USF1, TWIST1, ARSK, TAF7, DRD2, CSK, TTC21A, ZNF135, TAOK2, NDUFS4, SLC6A4, ATP6V1C2, NUDC, CD8B, BTN2A2, PPP3R1, ABCC4, CLEC1B, SOX4, F2R, BBS2, PSMD13, VAPA, RUVBL2, GBF1, FZD4, BAG5, RTN4, RBM4, LGMN, RPS11, PIK3CB, SLC25A20, PDCD6IP, PASK, TRPC3, EFNB3
Column: pone.0200003.s006.txt--Unnamed_682

Genes (226): ALK, CDON, LBX1, RBP4, SHANK2, NF1, SBF2, TRIM71, PSMB1, RCN1, SERPINB11, RPL10, CD27, RLF, RTN4R, KRAS, NUDT14, MRPS6, ADM, COPZ1, MYO1D, GAR1, GH1, AP1G1, OR5K3, DRD4, PDHA1, PIK3C3, USE1, SYT10, ACTB, MAP2K5, ITK, CLK1, IFT122, DECR1, ROCK1, MRPS11, IL12RB1, EPB41L3, URI1, PTH1R, CPLANE2, NEDD4, PRKAA1, MUTYH, NME8, WNT5A, RIC8B, LEMD2, CKMT2, FST, TEK, RPS14, ABCG2, CTTN, HPX, IP6K1, COL3A1, WDR3, SHPRH, STAT1, SMN1, MRPL48, DUSP22, TRAF2, RPL27, CCL16, CILP, VTN, RSAD1, SLC25A47, MRPS30, OLFM3, CBX8, GNB1, CATSPERB, GHR, PLEKHG3, ITGAV, HES1, ENPEP, LIN28A, MPG, CITED2, GIPR, LY96, EPC1, MYL10, CORO2A, DPPA2, CTSE, CCSAP, STX7, RAB40AL, PSMA7, UNC13D, RABGEF1, GBA2, PRKACB, CPEB3, TNKS2, CAPN2, SULF2, NACC2, HAS2, ZBTB4, FERMT2, IMPACT, TRPA1, HSPA2, BRCA2, HTR2B, TSR2, TERT, GRM4, GFI1, GHRH, RARA, JAM3, JPH3, TMEM132A, AIMP2, DYNC2LI1, RECQL5, RAF1, SLAMF6, MBD3L5, VAPB, ADAM2, DSTYK, AKAP6, TSPYL2, CACNG2, ACVR2B, NUP160, COP1, ZMYND11, LIFR, MAP3K5, XDH, HLA-DRB3, EPHA1, ARRB2, ELMOD1, ABCD1, DOCK10, RAB33B, TWIST1, ASCL1, TAC1, OR4F21, CASP8, ERRFI1, TRPS1, KLK8, KIF23, NFS1, TRPM6, MTUS2, ZNF66, OR5F1, CTNNA1, CDC42, CD1A, MTMR2, CHRNB1, ABCC8, TAOK2, KDM5B, RANBP6, SACK1H, STX11, ABL1, PANK2, PRKCI, ASIC2, SLC6A4, COX6B1, ASIC1, HMOX1, USPL1, FCER1G, DST, SPATA31C1, IFT54, ADCYAP1R1, VAPA, MAPK7, ELF3, SEMA4D, LIPN, RAB10, ARHGEF16, RFLNA, THBS1, EFHC1, MYCBPAP, DOK4, KRT18, PSMF1, BMPR1B, TAF8, PLXND1, PIGN, YES1, TRA2B, MMUT, SPART, SMC1B, HDAC3, INTS3, NDUFB2, TGFB1, NFATC2, RHO, KLHL33, YWHAB, HMG20A, GRIN2C, STMN2, WLS, CA3, ORC6, IFT20, WASF1
Column: pone.0200003.s006.txt--Unnamed_683

Paper: PMC6049916 (part 117 of 145)
